Gene lists read by software from the paper's tables and supplementary files (Rummagene). Names were converted to human gene symbols, whatever the organism studied; row order is not kept.

Genes (13): AP4S1, ATN1, ATXN1, ATXN10, ATXN2, ATXN3, ATXN7, BEAN1, CACNA1A, FXN, NOP56, PPP2R2B, TBP
Column: genes-16-00542.nxml-Table_1-Gene_Symbol

Paper: PMC12110826
